Gene lists read by software from the paper's tables and supplementary files (Rummagene). Names were converted to human gene symbols, whatever the organism studied; row order is not kept.

Genes (14): BLK, C4A, CDKN1A, CPEB3, CYP21A2, DENND5B, FAM167A, KLHDC7A, LOC110384692, MAX, PSMA4, RNF145, TGFBR2, ZNF311
Column: gh-19-1-1373-s1.pdf-0-SYMBOL

Genes (8): BLK, C4A, CYP21A2, DENND5B, FAM167A, MAX, TGFBR2, ZNF311
Column: gh-19-1-1373-s1.pdf-1-Unnamed_0

Genes (6): ARHGEF3, BLK, LDLRAP1, MAX, PIGL, TGFB1
Column: gh-19-1-1373-s1.pdf-2-gene_o

Genes (5): C4A, CYP21A2, DENND5B, TGFBR2, ZNF311
Column: gh-19-1-1373-s1.pdf-3-Unnamed_0

Paper: PMC11623097
